Paper: PMC12088451 (part 2 of 3)
Gene lists read by software from the paper's tables and supplementary files (Rummagene). Names were converted to human gene symbols, whatever the organism studied; row order is not kept.

Column: pnas.2422236122.sd01.xlsx-tDC_Bulk-Unnamed_17
Genes (130): ABI1 ADM AGR2 ALDH8A1 ALPK3 ALS2CL ANGPT1 APBB2 ARL5B BBS5 BCL2A1 BNIP2 BTG2 CCDC17 CCNE1 CD55 CD83 CDH17 CDKN1A CFAP58 CFB CHODL CLIC3 CREM CSF1 CYP2J2 CYTIP DCAF1 DDIT4 DNAAF8 EFHC2 EPB41L5 EXO1 F2R FAM53C FBXL2 FHIP1A GBP5 GIMAP6 GPC6 GPR176 GPR84 GTF2B GTSE1 H1-7 HECTD2 HELLS HEPH HERPUD1 HMG20A ICAM1 IDI1 IL16 IL1B IL23A IL4I1 IST1 ITPR3 KCNK9 KIAA1549 KIF23 KIFBP KLHL24 KLK6 KRABD2 LRP1B LRRTM2 LTBP2 MEF2C MERTK MID1 MLC1 MOXD1 MPPED2 MRC2 MRPL12 MTMR6 MYH3 MYH6 NFKBIA NID1 NINJ1 NIPAL4 NRG1 OGT OR1J4 PADI6 PAQR6 PDCD1LG2 PHAF1 PIK3R3 PLEK PMAIP1 PRSS57 PTX3 RAB11FIP1 RAG1 RASGEF1B REL RGS1 RNF149 SCNN1A SEMA3G SERAC1 SIGLECL1 SIRT1 SLC16A4 SLC16A6 SLC20A1 SLC22A4 SLC38A2 SLC5A9 SPOCK1 ST6GALNAC3 STING1 SULT1A2 TASL THBD THG1L TLE3 TMEM38A TNNT2 ULBP1 VSIR YTHDF2 YWHAE ZC2HC1C ZDHHC21 ZSWIM9 ZZZ3

Column: pnas.2422236122.sd01.xlsx-tDC_Bulk-Unnamed_25
Genes (189): ADARB1 ADCY6 AGBL3 AGR2 AKAP19 ALDH8A1 AMY2B ANGPT1 ANGPTL1 ANLN ARHGAP9 ARL4C ATP1B3 BARD1 BCL2A1 BDKRB2 BNIP2 C1GALT1 C3orf49 CALCOCO2 CALCRL CAPN5 CARD8 CASD1 CBX2 CCDC62 CCL2 CCR7 CD33 CD40 CD83 CHODL CHST5 CIT CLDN19 CLEC9A COQ3 CSF1 CSRNP2 CYB561D1 DDIT4 DEPDC1B DMC1 DZIP3 EAF2 EFHC2 EPM2A ERMN ETV3 EXOC8 FAM20A FAM53C FAM8A1 FBXL13 FBXO3 FCAR FHIP1A G3BP2 GIMAP6 GPA33 GPHN GPR65 GPR84 GRK5 GSKIP GTF2A2 GUCA1A GYPE HECTD2 HECW2 HESX1 HEYL HFE HMMR IDO2 IFI44 IGSF6 IL16 IL18RAP IL1B IL23A ILDR2 IST1 JAKMIP3 JRK KCNJ1 KEAP1 KIF4A KLHL17 LAMP2 LAMP3 LRP11 LRRTM2 MANBA MCM3 MED13 MEF2C MERTK MFSD8 MLC1 MNDA MPEG1 MRPL12 MST1 MTMR6 MYCBP2 MYH15 MYH6 N4BP2L1 NAIP NFKBIA NFX1 NHLRC1 NID1 NIPAL4 NPHP3 NR4A2 OGT PAQR6 PCGF6 PDCD1LG2 PEX11A PHLPP1 PLEK PLEKHG4B PLK1 PMAIP1 PNISR PPFIBP1 PRKN PRMT2 PRSS57 PSMA8 RASGEF1B RNF149 RNF217 SCD5 SCNN1A SELENOH SERINC1 SH3PXD2A SH3RF1 SIPA1L1 SLC17A5 SLC38A2 SLC5A5 SLC5A9 SLC60A1 SNRK SPATA31G1 SRSF5 ST3GAL1 STING1 SUSD1 SYS1 SYTL4 TANK TBX19 TDRD1 TFG THG1L TMEM186 TMT1A TMT1B TNF TNNT2 TPST1 TTC12 TTC23 TVP23B UBE2L3 UBXN2B UFL1 USB1 VSIR WDR36 WWC2 ZBBX ZC3H12C ZNF189 ZNF404 ZNF440 ZNF45 ZNF568 ZNF770 ZNF93 ZNRF2 ZSCAN20 ZSWIM9

Column: pnas.2422236122.sd01.xlsx-pDC_bulk-Unnamed_1
Genes (629): ACKR1 ACOT8 ACP3 ACTG1 ACTN4 ADAD1 ADCY8 ADGRF1 ADGRL2 AFAP1 AGBL2 AKAP12 AKAP7 ALAS2 ALDH1A1 ALDH3B2 ALDH8A1 ALS2CL AMBP AMER2 ANK2 ANKRD31 ANKRD34B ANKRD6 ANKRD7 ANKS4B ANO5 ANTXR1 ANXA9 AOC3 AP1G1 APOD ARHGAP29 ARHGAP6 ARHGEF25 ARHGEF37 ARMC9 ASB12 ASB15 ASIC4 ASPHD1 ATAD3C ATP13A4 ATP4A ATP5ME BCAN BCAR1 BMAL2 BMP4 BST2 C19orf84 C1QA C1QTNF1 C1QTNF7 C1orf116 C1orf185 C2CD4D C2orf66 C3orf70 C5orf58 C8orf34 CABYR CACNA2D1 CADPS CAMK2N2 CAPN11 CARD18 CASP12 CATSPERQ CCDC179 CCDC34 CCL22 CCL27 CCN4 CCND3 CCNP CCR9 CD226 CD8A CDH26 CDK2AP2 CDKN1C CELF3 CELF4 CELF5 CEP70 CFAP100 CGN CGNL1 CHD5 CHRNA10 CIMAP1C CIT CKAP2 CLEC3B CLEC9A CLRN1 CLVS2 CMPK2 CMTM2 CMYA5 CNFN CNOT6L CNR1 COL1A1 CORT CPE CPNE6 CRACD CRIP2 CRNN CSMD1 CTIF CTNNA3 CXCL13 CYP1A2 CYSRT1 DAPK2 DDAH1 DLC1 DLGAP2 DNAH3 DNAJB5 DNAJC28 DNAJC9 DNASE1L2 DNM1 DRP2 DSC2 DSPP DUSP19 DUSP29 DYNC2LI1 EBI3 ECM2 EFEMP2 EGFL6 EHD4 ELOVL4 EML2 ENPP1 ENPP5 ENTHD1 EPCIP EPHX2 ERC2 ERG ERICH3 ESCO2 ETV1 EVA1B EVC EXO1 EXOC3L1 EXOSC5 EYA1 F2R FAM110B FAM168A FAM184A FAM186B FAT3 FAXC FBLN2 FGF11 FGF13 FHDC1 FKBP10 FKBP4 FLG2 FNDC5 FOXO1 FSTL4 FUT5 GABRE GADL1 GAL3ST2 GALNT16 GAS2L2 GBA3 GBP5 GBP7 GFAP GFRA1 GJB2 GKN2 GNA14 GNAZ GOLGA8M GPR173 GPR179 GPR21 GPR68 GPR87 GPR88 GPRC5A GPRC5B GPS2 GPSM1 GRB14 GRIA2 GSG1L GTF2E2 H2AC13 HABP4 HAPLN1 HAPLN4 HAS1 HASPIN HBD HCAR1 HCFC2 HCRTR1 HEATR9 HEPH HEPHL1 HERC6 HFE HGF HHIPL2 HHLA2 HIGD2B HLA-F HLX HOXA3 HOXA9 HOXB13 HR HSD17B10 HSD17B6 HSPA1L HSPB7 HSPB9 HTRA4 HYAL1 HYAL3 ICA1 IFI35 IFI44 IFI44L IFI6 IFIT1 IFIT3 IFITM1 IFITM2 IGF1 IGF2BP3 IGSF11 IL10RB IL1R1 IL27 IL32 IL34 IL36B IL36R IL6 IL7R INPP5A IRF7 ISG15 ISL2 ITGA6 ITK KARS1 KAZALD1 KBTBD11 KCNC4 KCNH2 KCNH5 KCNH6 KCNJ1 KCNJ2 KCNK9 KCNMA1 KCNS3 KHDC1 KIF4A KIF7 KL KLF9 KLHL24 KLHL4 KLK10 KLRD1 KPRP KRT79 KRT80 KRT9 L1CAM LAMP3 LAP3 LAT LCE2B LCN10 LDHC LGR6 LHFPL1 LHFPL3 LHX4 LIFR LINGO3 LINGO4 LOC102723407 LOC400499 LONRF2 LPAR5 LRFN1 LRRC49 LRRC4B LRRC7 LRRIQ3 LRRN1 LRRN3 LRRN4 LY6E LZTS3 MACROD2 MAEL MAGEE1 MAGI2 MANF MANSC1 MAP1B MCEMP1 MCM10 MDH1B MEDAG MEFV MEGF11 MEI4 MERTK MGAT4C MIS12 MIXL1 MMP12 MMRN2 MPV17L MRM1 MRPL27 MS4A2 MUC12 MUC21 MX1 MX2 MYH10 MYH7 MYO6 NACC2 NAGS NAPA NAPSA NASP NCF4 NCKAP1 NELL1 NFE2L3 NFIB NFKBIE NGFR NID1 NINJ1 NOVA1 NR1I2 NR6A1 NRXN3 NSUN7 NTN1 NTN5 NUP62CL NYAP1 OAS1 OAS2 OGT OLFML1 OLFML2A OPLAH OR10P1 OR1D2 OR2J3 OR2K2 OR4X2 OR51B5 OR5B12 OR5K2 OR6C76 OR8H2 OSBPL6 OSGIN1 OXCT2 P2RY12 PALMD PAQR4 PARD3 PARP14 PCDH11X PCDHB6 PCDHGA4 PCDHGA6 PCDHGA8 PCDHGB4 PCDHGB7 PDYN PEX5L PFKP PFN2 PI3 PIERCE1 PIEZO2 PITPNM3 PLA2G2F PLA2G5 PLEK2 PLEKHA6 PLSCR1 PLXNB1 PNMA3 POGLUT3 POU5F1B PPBP PPP1R10 PPP1R14C PPP1R9A PRDM6 PRKN PROCR PROK1 PRR9 PRSS23 PRSS48 PRUNE2 PSAPL1 PSEN2 PTCHD3 PTGER2 PTPN3 RAB26 RAB7B RAC2 RAC3 RAD21L1 RAPGEF3 RAPSN RARB RASSF6 RBFOX1 RBM12 RCOR3 RER1 RETREG1 RFPL1 RFTN2 RGS20 RGS3 RGS4 RND2 RNF111 ROGDI RPRML RPS6KA6 RSAD2 RSPH4A RXFP4 S100A2 S100A8 SACK1E SAE1 SAPCD2 SARDH SBK1 SBSN SCART1 SCGB2B2 SCN4B SCNN1B SDR16C5 SEC13 SEMA3A SEMA3B SF3B4 SFT2D3 SFTPD SGCE SGIP1 SGPP1 SH3PXD2B SHB SHE SHFL SHROOM2 SIGLEC16 SIRPB2 SKIL SLAMF6 SLC13A4 SLC17A6 SLC22A13 SLC22A9 SLC23A3 SLC27A2 SLC35G5 SLC36A3 SLC38A2 SLC38A3 SLC41A2 SLC5A8 SLC5A9 SLC9A2 SLCO1B1 SLFN5 SLURP1 SMIM10 SMIM24 SNX33 SORCS1 SOX5 SOX6 SP110 SPACDR SPARC SPEG SPIN4 SPNS1 SPRR2E SPRR2F SPSB1 SRBD1 SSC5D ST6GALNAC1 ST8SIA3 STAC STARD8 STAT1 STXBP5L SV2A SYBU SYNM SYNPO SYNPO2 SYTL2 TAFA2 TAL2 TAS2R50 TCHHL1 TCP1 TDRD9 TDRP TEAD3 TENM1 TESPA1 TG TGM2 THBD THSD4 TIFA TIMP2 TINAGL1 TINCR TKTL2 TLR5 TMCO5A TMEM119 TMEM130 TMEM178A TMEM232 TMEM74 TMEM98 TMPRSS11A TMPRSS11E TMPRSS5 TNFAIP3 TNFRSF10C TNFRSF10D TNFSF10 TNFSF11 TNFSF14 TNN TNR TPPP TREML1 TRIM3 TRIM55 TRIM58 TSHR TSSK6 TUBA1B TUFT1 TUSC3 UBE2L6 UBXN2B UCHL1 UGGT2 UNC5B UNC79 UPP2 UROS USP17L2 VEGFA VENTX VPS37B VSIG2 WDR64 WDR97 WFDC13 WNT2B WWC2 XRCC2 YY2 ZBBX ZC2HC1C ZCCHC18 ZFHX2 ZFP2 ZNF296 ZNF33A ZNF365 ZNF37A ZNF391 ZNF491 ZNF492 ZNF503 ZNF541 ZNF570 ZNF662 ZNF69 ZNF777 ZNF878 ZNF891 ZSCAN23 ZSWIM6

Column: pnas.2422236122.sd01.xlsx-pDC_bulk-Unnamed_9
Genes (846): ABCA7 ABHD17B ABRA ACER2 ACHE ACOT8 ACP3 ACTN2 ACTN4 ACTRT3 ADAD1 ADAM20 ADAR ADCY10 ADCY8 ADGRF1 ADGRG1 ADGRL2 ADM ADM2 ADORA2B ADPRHL1 ADRA2B AFAP1 AFF2 AGBL2 AKAP12 AKAP6 AKR1C1 AKR7A3 ALAS2 ALDH1A1 ALDH3B2 ALDH8A1 ALOX15B AMBP AMOT ANGPTL2 ANGPTL6 ANK2 ANKRD31 ANKRD34A ANKRD42 ANKRD6 ANKRD7 ANKS4B ANLN ANXA1 ANXA9 AP1AR APLN APOBEC3A APOBEC3G APOD APOF APOL6 ARHGEF25 ARMC9 ASB12 ASB9 ASCL3 ATF3 ATP13A4 ATP4A ATP5F1C ATP5ME ATP6V0A1 ATP6V1B1 ATP6V1D AVP AVPI1 AWAT1 AXIN2 B2M BBS9 BEX1 BHLHE40 BLVRA BMP4 BNIP3L BST2 C19orf84 C1QA C1QB C1QTNF1 C1R C1orf146 C1orf185 C2orf66 C3AR1 C3orf70 C5orf58 CA3 CABYR CACNA2D1 CADPS CADPS2 CALCRL CALHM3 CALN1 CAPG CARD18 CASP1 CASP12 CATSPERQ CCDC34 CCL19 CCL22 CCNP CD14 CD226 CD274 CDC14B CDK18 CDK9 CDKN1C CEND1 CENPP CFAP58 CGNL1 CHAC1 CHD5 CHI3L1 CHN1 CHRND CHST13 CIMAP1B CKB CLEC10A CLEC17A CLEC1B CLEC4E CLIC1 CLIP4 CLMN CLVS2 CMPK2 CMTM3 CNN3 CNR1 COBL COL1A1 COL4A3 COMP COPRS CORO2B COX5A CPE CPNE6 CPQ CPSF2 CR2 CRACD CREB1 CRYZ CXCL13 CYB5R2 CYP1A2 CYP2B6 DAGLB DCANP1 DCLRE1C DCTN2 DCUN1D3 DDAH1 DDX3X DDX60 DDX60L DHX58 DIXDC1 DLC1 DLGAP2 DLL1 DLX4 DMKN DNAJB5 DNAJC9 DNASE1L2 DNM1 DRAP1 DRP2 DSPP DTWD1 DTX1 DUSP2 DYNC2LI1 DYRK2 E2F2 EEIG2 EFR3B EGFL6 EGLN3 EHD4 EIF2AK2 ELOVL4 EMP3 ENAM ENPP1 ENPP5 ENTHD1 ENTR1 EPCAM EPGN EPSTI1 ERC2 ERG ERICH3 ERP27 ETV1 ETV3 EVI5 EXOC3L4 EYA1 F2R F3 FAM184A FAM186B FAM229A FAT3 FAXC FBLN1 FBLN5 FBXO40 FCER1A FCN1 FEZ1 FFAR3 FFAR4 FGD6 FGF18 FGL2 FHIP1A FILIP1 FKBP10 FLG2 FLT3 FMO4 FOLR2 FOXD2 FOXD4L3 FOXJ1 FOXO1 FRMPD1 FSIP1 FUT5 FXYD3 FYB1 GABRB3 GABRD GABRE GADD45G GALNT12 GALNT16 GAN GAREM1 GAS2 GAS2L2 GASK1B GBP5 GBP7 GDF11 GDF15 GFAP GFRA1 GFRA2 GIMAP2 GIPC2 GJB2 GKN2 GLOD4 GNAZ GPR135 GPR137C GPR162 GPR179 GPR183 GPR3 GPR37L1 GPR52 GPR65 GPR68 GPRC5A GPRIN3 GPSM1 GPX8 GRIA2 GRIA3 GRIK4 GTF2E2 GUCY2C GYS2 H1-5 HAL HASPIN HCN3 HCRTR1 HEATR5B HEATR9 HEPH HEPHL1 HERC6 HES1 HESX1 HFE HGF HIBADH HIP1R HJURP HLA-A HLA-B HLA-C HLA-F HLX HMBOX1 HOMER1 HOXA3 HOXA7 HOXB13 HPDL HR HSD17B6 HSD3B7 HSH2D HSPA1L HSPA2 HSPA6 HTRA4 HYAL1 HYAL3 ID2 IFI16 IFI30 IFI35 IFI44 IFI44L IFI6 IFIT1 IFIT3 IFITM1 IFITM2 IFITM3 IGF1 IGF2BP3 IGFALS IGFBP6 IGSF11 IKZF1 IL10RB IL12RB2 IL15RA IL17D IL32 IL36B IL9R INPP5A IPPK IRF6 IRF7 IRF9 ISG15 ISG20 ISL2 ITGA10 ITGA2 ITGA6 ITGB5 ITK ITSN1 JAKMIP3 JUNB KARS1 KCND1 KCNE2 KCNH6 KCNJ2 KCNK9 KCNMA1 KCNN3 KCNS3 KCNT2 KCTD15 KCTD19 KHDC1 KHDRBS2 KHDRBS3 KIAA1614 KIF23 KIF5C KIR2DL3 KL KLB KLC3 KLK10 KMT2A KPRP KRT16 KRT79 KRT9 KRTAP4-1 LAMB4 LAP3 LCA5 LCE2B LGALS3 LGALS3BP LGALS4 LGALS9 LGALSL LGR6 LHFPL1 LHFPL3 LHX4 LIFR LIPG LMCD1 LMO3 LMOD3 LOC102723407 LOC400499 LONRF2 LPAR5 LRFN1 LRFN3 LRRC14B LRRC17 LRRC38 LRRC43 LRRC49 LRRC7 LRRIQ3 LY6E LY9 LYZ LZTS3 MAFF MAGEH1 MAGI1 MAGI2 MAGIX MANSC1 MAP1B MAP3K8 MARVELD3 MAST2 MATN3 MB21D2 MEDAG MEFV MEGF11 MERTK MEST MEX3C MGAT4C MIXL1 MKRN3 MLANA MMP12 MMP9 MNDA MPP2 MRC2 MS4A2 MS4A4E MUC12 MUC19 MUC21 MVP MX1 MX2 MXRA8 MYH10 MYO1D MYO1H MYOZ2 NAA15 NAALAD2 NACC1 NALCN NAMPT NAPA NAPSA NASP NCAM1 NCKAP1 NEK2 NEK5 NELL1 NFIB NGFR NHLRC1 NID1 NLRP14 NLRX1 NOP58 NOVA1 NOX5 NPIPB9 NR1I2 NR4A1 NR4A2 NR6A1 NRIP3 NRN1 NRN1L NRXN2 NRXN3 NT5C3A NTF3 NUP205 OAS1 OAS2 OAS3 OLFML1 OLFML2A OLFML3 OPLAH OPN5 OR10P1 OR1E1 OR1J4 OR2D3 OR2J3 OR2K2 OR4X2 OR51B5 OR52B6 OR6C76 OR7A5 OR8H2 OSBPL6 OSGIN1 OTOF OXCT2 OXT P2RY12 P2RY6 P4HA2 PABPN1L PAK1 PALMD PARP14 PARP9 PAWR PCDH11X PCDHGA4 PCDHGA8 PCDHGB1 PCDHGB3 PCDHGB7 PCYOX1 PDC PDE4B PDYN PECR PENK PFKP PFN2 PHLDA2 PIANP PIERCE1 PIEZO2 PIM3 PIRT PITPNM2 PIWIL3 PKD1L1 PKIA PLA2G5 PLAAT4 PLSCR1 PNMA3 PNMA5 POGK POLA1 POU5F1B PPA1 PPBP PPP1R10 PPP1R13B PPP1R14C PPP1R3A PPP1R9A PPP2R5E PRAP1 PRCD PRDM6 PRKN PROCR PROX1 PRR13 PRR15L PRSS48 PSAPL1 PSMA2 PSMB9 PSME1 PSME2 PTGFRN PTPN14 PTPN20 PTPN3 PTPRG PTTG1 RAB26 RAB7B RAB8A RAC2 RAC3 RAD21L1 RARB RASGRP3 RASSF4 RBFOX1 RBFOX2 RBM20 REEP2 RFTN2 RGS20 RGS4 RIMS3 RIN2 RLIG1 RNF111 RNF139 RNF215 ROGDI ROM1 RPH3AL RSAD2 RSPH4A RTN4 RXFP2 RXFP4 SAG SAMD4A SAMD9L SAMTOR SAP30 SAT1 SBSN SCG3 SCGB2B2 SCIMP SCNN1B SDK2 SDR16C5 SELENBP1 SEMA6B SERPINA1 SEZ6L SFRP5 SFT2D3 SGIP1 SH2D3A SH3BGR SH3RF3 SHFL SHISA5 SHROOM2 SIGLEC10 SIRPB2 SKA1 SLC10A1 SLC13A2 SLC17A6 SLC22A13 SLC22A17 SLC22A9 SLC24A4 SLC25A35 SLC29A4 SLC35G1 SLC36A3 SLC38A7 SLC41A2 SLC5A3 SLC5A8 SLC6A9 SLC8A3 SLC9A2 SLC9A6 SLC9D1 SLCO1B1 SLURP1 SMIM17 SMIM24 SMPDL3A SNX33 SORL1 SOWAHD SOX5 SOX6 SP110 SPACDR SPATS2L SPEF2 SPIN4 SPMIP8 SPNS3 SPOCK3 SPR SPRED3 SPRR2E SPRR2F SPSB1 SQOR SRBD1 SRRT SSC5D SSH3 SSTR3 ST6GALNAC1 STAC STAT1 STAT2 STON1 STPG2 STX11 STX19 STXBP5L SUSD5 SYBU SYCE1 SYCP2 SYNGR1 SYT2 SYTL2 TACR2 TAFA2 TAP1 TAS1R1 TBC1D8B TBX15 TEAD3 TECTA TENM1 TENM4 TESPA1 TGFB2 TGM4 THBD THSD1 THSD4 TINAGL1 TINCR TLR10 TLR4 TLR5 TMC5 TMCO5A TMEM119 TMEM125 TMEM130 TMEM176A TMEM267 TMEM74 TMEM87A TMEM98 TMPRSS11A TMPRSS2 TMPRSS6 TMX4 TNFAIP3 TNFRSF12A TNFSF10 TNFSF11 TNR TNS4 TOR4A TPPP TRANK1 TREM1 TREML1 TRH TRIM22 TRIM3 TRIM31 TRIM55 TSHR TSKU TSNAXIP1 TSPYL6 TTC3 TTC39B TTC9 TTK TUBA1B TUBA3D TUFT1 TUSC3 TYMP TYW5 UBAP2 UBC UBE2C UBE2L6 UCHL1 UCN UGGT2 UGT8 UNC5A UNC79 UPP2 USP18 VAMP2 VAMP3 VCAN VPREB1 VPS37B WDR4 WEE2 WIPF3 WNT2B XAF1 XKR9 YY2 ZBBX ZDHHC11B ZDHHC7 ZFAND5 ZFP3 ZFP36 ZFP92 ZNF132 ZNF214 ZNF234 ZNF281 ZNF296 ZNF300 ZNF331 ZNF365 ZNF436 ZNF474 ZNF491 ZNF570 ZNF610 ZNF653 ZNF69 ZNF777 ZNF878 ZNF883 ZNF891 ZNFX1 ZSCAN5B ZSWIM5 ZSWIM6

Column: pnas.2422236122.sd01.xlsx-pDC_bulk-Unnamed_17
Genes (855): ABCA10 ABCA3 ABCC11 ABCF3 ACOT8 ACTG1 ACTN2 ACTN4 ACTRT3 ADAD1 ADAM20 ADAM23 ADAMDEC1 ADGRF1 ADM2 ADORA2B ADRB1 AFAP1 AFF2 AGBL2 AHI1 AHSA1 AICDA AKAP6 AKR7A3 ALAS2 ALDH3B2 ALDOA ALDOB ALPL AMBP AMDHD1 ANGPTL7 ANKRD6 ANXA2 AOX1 AP1G1 APBA2 APOBEC3C APOL4 ARHGAP10 ARHGAP29 ARHGAP39 ARHGAP6 ARHGEF37 ARL14EPL ARMCX2 ARPP21 ARRDC3 ASB12 ASB8 ASPDH ASPRV1 ASZ1 ATP13A4 ATP4A ATP5ME ATP5MJ ATP6V1D ATRNL1 AXIN2 B4GALT2 BARD1 BICC1 BIRC5 BMAL2 BNIP5 BTG2 BTG4 BTN1A1 BTNL2 C17orf78 C19orf67 C1QA C1QC C1QTNF1 C1QTNF4 C1QTNF7 C1QTNF9 C1orf115 C1orf185 C1orf54 C20orf203 C2orf66 C3orf70 CA3 CA9 CACNA2D1 CADPS CALCRL CAMK2N2 CAMK4 CAPG CARD18 CATSPERQ CAV1 CCDC138 CCDC196 CCDC32 CCDC34 CCDC40 CCDC81 CCDC83 CCL22 CCL27 CCL3L3 CCL4 CCNB3 CCND3 CCNP CCSER2 CD27 CD70 CD80 CDCA2 CDH26 CDK18 CDKN1A CDKN1C CDO1 CEBPA CELF4 CEP70 CFAP276 CFAP53 CFAP58 CFAP77 CGNL1 CHAC1 CHD5 CHI3L1 CHODL CHRM5 CHRNA1 CHRNA10 CHRND CIBAR2 CIDEC CIMAP1C CIMAP2 CIMIP2B CIMIP7 CKAP2L CKS2 CLCN4 CLEC3B CLRN1 CLVS2 CNIH2 CNN3 CNOT12 CNOT6L CNTNAP2 COL19A1 COL1A1 COL4A3 COLGALT2 COPRS COPS9 CORO1A CORT COTL1 COX6B1 CPAMD8 CPE CPNE2 CPS1 CRABP2 CRACD CRIP2 CRNN CRYZ CTIF CXCL13 CYGB CYP1A2 CYP2B6 CYSRT1 DAGLB DCAF12 DCDC2C DCUN1D3 DDR2 DECR1 DEPDC1B DEUP1 DGKA DIO2 DIPK1C DIRAS1 DIXDC1 DLC1 DLG2 DLL1 DMKN DNAAF4 DNAJB5 DNAJC28 DNASE1L2 DNTT DOK7 DQX1 DRC7 DRP2 DSP DSPP DTNBP1 DTYMK DYNC2I1 DYNC2LI1 EBI3 EFEMP2 EFHB EFNB2 EGFL6 ELOB ELOVL4 EML4 ENKUR ENTHD1 EPGN EQTN ERC2 ERG ESCO2 ETV1 ETV6 EVC EYA1 F2R FAM168A FAM229A FAM47E FAT1 FAU FAXC FBLN1 FBLN5 FBP1 FBXO15 FBXO40 FCF1 FCGR3B FCMR FCRLA FDPS FEZ1 FGD6 FGF11 FGF16 FGFBP2 FHIP1A FKBP10 FKBP4 FLG2 FMO1 FNDC10 FNIP1 FOLR2 FOXO1 FSCN3 FSIP1 GABRE GALC GALE GALNT12 GALNT15 GALNT16 GAPDH GAREM1 GARIN2 GARIN4 GAS2L1 GATA3 GATA4 GBP5 GBP6 GBP7 GDI1 GIPC2 GIPC3 GJB2 GKN2 GLB1L2 GLYATL1 GNAQ GNAZ GNRH1 GPR135 GPR137C GPR162 GPR173 GPR179 GPR82 GPRC5A GPRIN3 GPS2 GRAP2 GRAPL GREB1 GRIA2 GRPR GYS2 GZMA H2AC13 HAPLN4 HAS1 HBG1 HBG2 HCN3 HCRTR1 HEATR9 HGF HHLA2 HLX HOMER1 HOXA1 HOXA9 HOXB13 HOXB5 HR HRH4 HRK HSD17B10 HSD3B7 HSF1 HSPA1L HYAL1 HYAL3 IDH2 IFIT1 IGLL5 IGSF9 IL10 IL17D IL1B IL22 IL32 IL36B IL36R IL5 IL9R INPP5J IRAG1 IRF6 ISL2 ITGA2 ITGA8 ITGB5 ITK JMY JUN KAZALD1 KCNG2 KCNH5 KCNH6 KCNJ1 KCNJ2 KCNT2 KCP KCTD4 KHDC1 KHDRBS2 KIF23 KIF4B KIF5C KL KLB KLF9 KLHL24 KLHL4 KLK1 KLK10 KLK15 KRT5 KRT79 KRT80 KRT9 KRTAP16-1 KY KYAT1 LAMB4 LARGE1 LAT2 LCE2B LCN10 LGALS3 LGALS4 LGALSL LHFPL3 LHX4 LIFR LINGO3 LIPG LIX1 LMCD1 LMO1 LMO3 LOC102723407 LONRF2 LOX LRFN3 LRRC15 LRRC17 LRRC3 LRRC43 LRRC49 LRRC4B LRRC7 LRRIQ3 LRRN1 LRRN3 LSP1 LURAP1L LY6E LY6G6C LY6H LY9 LYVE1 LZTS3 MACROD2 MAGEE1 MAGIX MAMLD1 MANEAL MANSC1 MAPK12 MAPK15 MATN3 MCM10 MEF2C MEGF11 MERTK METAP1D MGAT4C MIER3 MIXL1 MMP12 MMRN2 MNDA MPV17L MRM1 MS4A2 MS4A4E MSRA MST1R MTNAP1 MTSS1 MUC12 MUC19 MUC21 MUSTN1 MYH4 MYH9 MYO1D MYOM2 MYRIP MYZAP N4BP1 NAALAD2 NAGS NAPSA NCAPH NCF4 NCKAP1 NCR2 NDUFA7 NDUFB1 NDUFS2 NEK5 NEK7 NETO1 NEURL1B NFIB NFIX NFKBIE NGFR NHERF4 NID1 NIM1K NINJ1 NLRP6 NOVA1 NR1I2 NR2F6 NR6A1 NRN1 NRN1L NRXN3 NUDT10 NUP205 NYAP2 OGT OLFML1 OLFML2A OLFML3 OPLAH OPRK1 OR10P1 OR1J2 OR2J3 OR2K2 OR3A2 OR4X2 OR51B5 OR6C76 OR8H2 OSBPL6 P2RX6 P2RY12 P4HA2 PAK1 PAK1IP1 PALMD PAPOLA PAQR4 PBX4 PCDH11X PCDHGA5 PCDHGA6 PCDHGA8 PCDHGB1 PCDHGB7 PCF11 PDC PDCD1LG2 PDE4B PDE9A PDLIM1 PDYN PEBP4 PECR PFKFB1 PFN2 PHLDA3 PIERCE1 PIEZO2 PIMREG PIP5K1A PIP5K1B PKD1L1 PLA2G10 PLA2G2F PLAAT4 PLD2 PLEK2 PLEKHA3 PLLP PLS1 PLXNB1 PNMA3 POLA1 POLD2 POLR2B POU2AF1 POU2AF3 POU5F1B PPBP PPL PPP1R10 PPP1R9A PRCD PRDM16 PRDM6 PRKCQ PRMT3 PRND PROX1 PRR13 PRR15L PRR9 PRSS23 PRUNE2 PSAPL1 PSMC5 PTGFRN PTPRG PWWP2B RAB11FIP1 RAB26 RAB33A RAB7B RAC3 RAD21L1 RAD50 RANGRF RARRES1 RASGEF1B RASGEF1C RASL10B RBFOX1 RBM12 RBM14 RBM46 RER1 RETREG1 RGS20 RGS4 RIMBP2 RIT1 RND2 RNF111 RNF182 RNF215 RNF6 ROGDI RPL23 RPL34 RPL35A RPL36AL RPL37 RPL37A RPLP2 RPS21 RPS29 RPS6KA1 RPS6KA6 RPS6KC1 RPUSD3 RRH RRM2 RSPH4A S100A16 S100A8 SACK1H SAE1 SAMD3 SAPCD2 SAXO1 SBK1 SBSN SCG2 SCG3 SCIMP SCIN SCN4A SCNN1B SDC1 SDR16C5 SEC61G SECTM1 SELENBP1 SEMA3A SEMA3B SERF2 SERPINB3 SERTAD1 SEZ6L SFT2D3 SFTPB SGCA SGCE SGIP1 SH2D3A SH3GLB1 SH3PXD2B SHANK3 SHB SHOX2 SHROOM2 SIGLEC10 SIM2 SIN3A SIRPB2 SKA1 SLAMF6 SLC12A1 SLC13A2 SLC13A5 SLC1A3 SLC22A12 SLC22A31 SLC22A7 SLC22A9 SLC25A35 SLC26A4 SLC27A2 SLC35G1 SLC35G5 SLC36A3 SLC38A2 SLC38A3 SLC38A6 SLC38A7 SLC39A3 SLC41A2 SLC5A8 SLC5A9 SLC8A3 SLC9A2 SLCO1B1 SLFN14 SLFN5 SLURP1 SMIM17 SMIM18 SMIM24 SNCB SNPH SNX33 SOX5 SPACA3 SPARC SPATA25 SPC25 SPDEF SPEF2 SPIN2A SPIN4 SPINK13 SPINK4 SPON1 SPR SPRED3 SPRR1B SPRR2E SPRR2F SPRY4 SRBD1 SREBF2 SRRT SRSF4 SSTR3 ST6GALNAC1 ST6GALNAC3 ST8SIA3 ST8SIA5 STAC STAC2 STAT6 STON1 STX19 STXBP5L SUPT3H SUSD2 SYCE3 SYN3 SYNPO SYP SYTL2 TAB2 TACR2 TAS1R3 TBC1D12 TBXA2R TCEAL5 TDRD9 TDRP TEKT3 TENM1 TESPA1 TGFA TGIF2 TGM2 THSD1 THSD4 TIAM1 TIGAR TIMM10 TIMP2 TIMP3 TJP3 TKTL2 TLR4 TM4SF1 TMCO5A TMEM119 TMEM130 TMEM131L TMEM132D TMEM204 TMEM232 TMEM31 TMEM33 TMEM39A TMEM45A TMEM52 TMEM67 TMEM74 TMPRSS6 TNFAIP3 TNFRSF12A TNFRSF13B TNFRSF1A TNFSF11 TNFSF14 TNN TOB2 TOMM7 TOR4A TRIM3 TRIM45 TRIM55 TRIP12 TRPC5OS TSC22D1 TSNAXIP1 TSPAN15 TSSK6 TTC22 TTC9 TTC9C TTK TUBA1B TUBD1 TUSC3 TYW3 UBE2C UBL5 UCHL1 UCN UCP2 UGT2B17 UPP2 UROS USP15 VANGL2 VDAC1 VDAC3 VENTX VIPR1 VPS37B VSIG10L WASF2 WDR4 WEE2 WIPF3 WNT1 WNT2B WWC2 XKR9 YY2 ZC2HC1C ZCCHC18 ZFP14 ZNF157 ZNF281 ZNF292 ZNF296 ZNF365 ZNF367 ZNF462 ZNF488 ZNF491 ZNF492 ZNF555 ZNF644 ZNF658 ZNF69 ZNF843 ZNF883 ZNF888 ZSCAN1 ZSWIM6 ZSWIM9

Column: pnas.2422236122.sd01.xlsx-pDC_bulk-Unnamed_25
Genes (1039): A2M ABCA3 ABCB6 ABCC11 ABCD2 ABHD10 ABRA ACER1 ACOT8 ACTB ACTG1 ACTN4 ADAD1 ADAM19 ADAM20 ADAMDEC1 ADCY8 ADGRF1 ADGRG2 ADM ADM2 ADPRHL1 AFAP1 AGBL2 AGGF1 AGR2 AGRN AIFM1 AKR1C1 AKR7A3 AKR7L AKT1 ALAS2 ALDH3B2 ALDH8A1 ALDOB ALG10B ALG11 ALMS1 AMZ2 ANAPC4 ANGPTL4 ANGPTL7 ANK2 ANKRD11 ANKRD31 ANKRD34A ANKRD49 ANKRD7 ANKS4B ANLN ANTXR1 ANXA2 ANXA9 AP1AR AP1G1 AP2S1 AP3B2 APEX1 APLN APOBEC3C APOBEC3G APOO ARF4 ARFGAP2 ARG1 ARHGAP10 ARHGAP26 ARHGAP6 ARHGEF37 ARID2 ARL8B ARMC9 ARPC1B ARPC2 ARPC3 ASB12 ASB15 ASB6 ASB9 ASCL3 ASIC4 ASPDH ASXL1 ATF3 ATG2B ATG4D ATP23 ATP4A ATP5F1C ATP6V1B1 ATRAID B3GNT2 B4GALT2 BARD1 BAZ2B BCAR3 BET1 BIN2 BLTP1 BRPF1 BTNL2 C1QA C1QB C1QC C1QTNF1 C1QTNF7 C1R C1orf146 C1orf185 C1orf21 C20orf203 C21orf91 C2orf66 C3orf70 C6orf47 CA9 CABP1 CABYR CACNA2D1 CADPS CAMK1D CAMK2N2 CAND2 CAPG CARD18 CASP12 CASP9 CATSPERQ CCDC112 CCDC117 CCDC125 CCDC146 CCDC167 CCDC28A CCDC34 CCDC83 CCL22 CCL3L3 CCNP CCR9 CCT3 CD180 CD226 CD68 CD8A CDC14B CDCA2 CDH26 CDK1 CDK2AP2 CDK5RAP3 CDS2 CEBPE CECR2 CENPB CENPI CEP57L1 CEP70 CERK CFAP126 CFAP77 CFL1 CGN CGNL1 CHCHD3 CHCHD7 CHI3L1 CHMP2A CHODL CHST11 CIDEC CILK1 CKAP2L CKAP4 CKS2 CLEC3B CLIC3 CLIC5 CLK3 CLRN1 CLVS2 CMTM2 CNIH2 CNN2 CNOT12 CNOT9 CNR1 COBLL1 COG3 COL1A1 COL4A2 COL4A3 COMP COPRS COQ8A COXFA4L3 CPNE2 CPS1 CPTP CREB1 CRIP2 CRISPLD2 CRNN CSMD1 CSNK1G2 CSRNP3 CSTF2 CTDSPL CTF1 CTIF CTNNA3 CXADR CXCL13 CYB5R2 CYP1A2 CYP2B6 CYSRT1 CYTH1 DCTN6 DCUN1D3 DDAH1 DDR2 DDX3X DENND11 DENND1B DEPDC1B DHX15 DIP2C DIS3 DIXDC1 DLGAP2 DLL1 DMKN DNAH3 DNAJB5 DNAJB6 DNAJC17 DNAJC3 DNASE1L2 DNM1 DNM3 DNMT3B DNTT DOCK9 DOP1A DRAP1 DSC2 DSPP DTNB DTX1 DTYMK DUSP19 DYNC2LI1 DYNLL1 E2F1 E2F5 EAF1 EBLN2 EFEMP2 EFHB EFR3B EGFL6 EHBP1L1 EHD1 EHMT1 EIF4EBP1 EIF4EBP2 ELOVL4 ELP1 EML2 EML4 EMP3 ENPP1 ENPP5 ENTHD1 ENTR1 EOLA2 EP300 EPAS1 EPCAM EPCIP EPHA5 ERC2 ERG ERI1 ERICH3 ERP44 ESCO2 ESPL1 ETV1 ETV6 EVC EVI5 EXOSC5 EYA1 FAM110B FAM114A2 FAM168A FAM168B FAM184A FAM186B FAM229A FAM47E FAM81B FARP1 FAT3 FAXC FBP1 FBRSL1 FBXL4 FBXO15 FBXO24 FBXO3 FBXO33 FBXW12 FFAR3 FGB FGD6 FGL2 FHIP1A FIZ1 FKBP10 FKBP4 FLG2 FLOT2 FMR1 FREY1 FRG1 FRMD3 FRMD4A FRMPD1 FSD1 FUT5 FXYD3 GABRE GAL3ST1 GALC GALK1 GALNT12 GALNT16 GALNT8 GAREM1 GARIN4 GAS2L2 GAS2L3 GASK1A GBP5 GBP7 GCNT3 GEN1 GGACT GIGYF2 GIMAP2 GIPC2 GJB2 GKN2 GLO1 GMFB GNAQ GNAZ GOLGA8A GOLPH3 GPER1 GPR135 GPR173 GPR179 GPR183 GPR3 GPR52 GPR82 GPR87 GPRC5A GPRIN3 GPS2 GPT2 GRAP2 GRB14 GREB1 GRHL1 GRIA2 GRID1 GRPR GSG1L GTF2A1 GTF2H4 GTF3A GUCY1A1 GUCY2C GYS2 GZMB HARS2 HAS1 HAUS6 HBM HEATR9 HEPHL1 HGF HHLA2 HIBADH HIGD2B HIVEP3 HMGCS1 HNRNPUL2 HOOK2 HOXA3 HOXA7 HOXA9 HOXB13 HPDL HR HSCB HSD17B10 HSD17B6 HSD3B7 HSP90AA1 HSPA1L HSPA2 HSPA6 HTRA4 HYAL3 HYKK ICA1 ICAM1 IER5 IFIT1 IFT38 IGF1 IGF2BP3 IGFALS IGFBP6 IL27 IL32 IL34 IL36B IL36R IL6 IL6ST INMT INVS IPO13 IQGAP1 IRAK2 IRF5 IRF6 ISL2 IST1 ITGA6 ITGB3BP ITIH2 ITK JAKMIP3 KARS1 KAT2A KAT7 KAZALD1 KBTBD11 KCNH5 KCNH6 KCNJ2 KCNK7 KCNMA1 KCNMB4 KCNT2 KCTD15 KDM2A KIAA0753 KIAA1614 KIF4A KIF5C KLF9 KLHL24 KLHL27 KLHL4 KLK10 KLRB1 KLRD1 KNSTRN KPRP KRT16 KRT79 KRT80 KRT9 LAMP3 LAMTOR2 LAT2 LCE1C LCE2B LCN10 LDB3 LEMD2 LETMD1 LGR6 LHFPL1 LHFPL3 LHX4 LIAS LIFR LIMK1 LMOD3 LOC102723407 LOC400499 LOX LOXL1 LPAR1 LPCAT3 LRFN1 LRFN3 LRRC15 LRRC17 LRRC2 LRRC38 LRRC43 LRRC7 LRRIQ3 LRRN3 LY9 LZTS3 MACF1 MACIR MAEL MAF MAG MAGEE1 MAGIX MAN2A2 MANEAL MANF MANSC1 MAP1B MAP2K6 MAP3K7 MAP6D1 MAST2 MATCAP1 MATN3 MBOAT2 MCEMP1 MCF2L2 MCM10 MCRS1 MCTS1 MECP2 MED6 MEGF11 METTL14 MEX3B MEX3C MFAP1 MFAP2 MGAT4C MGME1 MIA3 MIER1 MKRN3 MMP12 MND1 MNDA MOB3C MPC2 MRM1 MRPL24 MRPL27 MRPL40 MRPL48 MRPS12 MRPS15 MS4A2 MTCL1 MTSS2 MUC12 MUC19 MUC21 MUSTN1 MVP MXRA8 MYDGF MYH10 MYLK4 MYO1D MYO1H MYOM2 MYRIP N4BP2 N4BP2L1 NAA15 NACC2 NAGS NASP NATD1 NBEA NCAM1 NCF4 NCKAP1 NDUFB8 NEK2 NEK7 NELL1 NEURL1B NFIB NFKB2 NFKBIA NFKBIE NFKBIZ NGFR NHLRC1 NHLRC4 NID1 NIM1K NKTR NOMO2 NOVA1 NPIPB9 NR1I2 NRDE2 NRXN3 NSA2 NSMCE1 NTN1 NUDT8 NUP205 NUSAP1 NUTM2G ODAD2 OGDH OGT OLFML3 OPLAH OR10P1 OR1E1 OR2J3 OR2K2 OR4X2 OR51B5 OR6C76 OR8H2 ORC1 ORMDL3 OSBPL6 OSGIN1 OSMR OSR1 P2RY12 P3H3 P4HA2 PAFAH2 PAK1IP1 PALMD PAPOLA PARD3 PARP12 PAWR PCDH11X PCDHGA6 PCDHGA8 PCDHGB3 PCDHGB7 PDE4B PDE9A PDYN PECR PEX5L PFDN4 PFN1 PFN2 PGLYRP1 PHETA2 PHF14 PHF6 PHLDA2 PI3 PIANP PIERCE1 PIEZO2 PIGR PIN1 PINK1 PIP5K1A PLA2G2F PLAT PLCG1 PLEK2 PLEKHM2 PLK4 PLPP3 PLS1 PLS3 PMS2 PMVK PNMA3 POFUT3 POGLUT3 POLA1 POLR2B POMGNT2 POMT2 POU2F1 POU5F1B POU5F2 PPBP PPL PPP1R10 PPP1R3F PPP2R5A PPP5C PPRC1 PRDM6 PROX1 PRR9 PRSS36 PSAPL1 PSEN2 PSMA7 PSMB10 PSMB6 PSMC5 PSME4 PTGER2 PTGFRN PTPN3 RAB11FIP1 RAB11FIP2 RAB26 RAB5IF RAB6A RAB7B RAB8A RAB9A RAC3 RAD21L1 RAMP1 RAP2B RAPSN RASSF2 RASSF4 RB1 RBFOX1 RBM12 RBM20 RBM25 RBP2 RBSN RC3H2 RCOR3 RELB RER1 RERE RETREG1 RFTN2 RGS20 RGS4 RGS5 RHEX RHOC RIMKLA RIPK1 RNASEH1 RNASEH2A RNASEH2B RNF111 RNF149 RNF215 RNF7 ROGDI RPE RPRML RPS6KA1 RPS6KA6 RRH RSPH4A RUBCNL RUFY2 RXFP4 S100A14 S100A16 SAE1 SAFB SAMD4B SAMHD1 SAP30 SAPCD2 SAR1B SAXO1 SBK1 SBSN SBSPON SCG3 SCN4B SCN7A SCNN1B SDR16C5 SDR42E1 SEC22C SELENBP1 SEMA3A SEMA3B SERBP1 SERPINB3 SERPINB9 SETD1A SETD9 SFT2D3 SFTPB SH3PXD2A SHB SHE SHISA4 SHROOM2 SIGLEC10 SIM2 SIN3A SIRT6 SKOR1 SLC10A1 SLC12A1 SLC16A1 SLC17A6 SLC1A3 SLC20A1 SLC22A12 SLC22A15 SLC22A17 SLC22A9 SLC23A3 SLC25A35 SLC35A3 SLC38A2 SLC38A3 SLC38A6 SLC39A14 SLC48A1 SLC5A8 SLC5A9 SLC7A11 SLC9A2 SLCO1B1 SLURP1 SLX4IP SMAD5 SMIM8 SNPH SNX9 SOWAHD SOX5 SOX6 SOX7 SPACA3 SPARC SPATA31G1 SPEG SPESP1 SPIN2A SPIN4 SPINK4 SPMIP4 SPOCK3 SPRED3 SPRR2E SPTBN1 SQOR SRBD1 SRRT SSH2 SSNA1 ST6GALNAC1 ST6GALNAC3 ST6GALNAC6 ST8SIA3 STAU2 STOML2 STPG2 STT3A STX11 STX19 STXBP5L SUGT1 SUPT16H SUSD5 SYBU SYCE1 SYCP2 SYK SYNPO2 SYP SYT2 SYTL2 TALDO1 TAS2R50 TBC1D8 TBC1D8B TBL1Y TCEAL5 TCP1 TEAD3 TECR TENM1 TENM4 TERF2 TESPA1 TEX10 TEX12 TGFB2 TGIF2 TGM2 TGM4 THAP5 THBD THSD1 THSD4 TIAM1 TIFA TIMP2 TINAGL1 TIPIN TJP3 TKT TLR5 TLR9 TMC5 TMC6 TMCO5A TMEM106C TMEM164 TMEM182 TMEM267 TMEM39A TMEM62 TMEM74 TMPRSS11A TMPRSS11E TMPRSS2 TMPRSS6 TMSB4X TNF TNFAIP3 TNFRSF10C TNFRSF10D TNFRSF11B TNFRSF1A TNFSF11 TNFSF14 TNR TNXB TOB2 TOP3B TOR4A TPPP TRAPPC6A TRIM23 TRIM3 TRIM55 TRIM58 TRIP12 TRO TRPC5OS TRPM2 TSC1 TSFM TSHZ2 TSNAXIP1 TSPAN5 TTC9C TTK TUBA1B TUBA3D TUBB2A TUBGCP3 TUFT1 TUSC3 TYW3 U2SURP UBASH3B UBE2E3 UBE2Q2 UBL7 UCHL1 UPP2 UROS USF3 USP15 USP18 USP7 VAMP4 VANGL2 VCL VDAC1 VEGFA VENTX VHL VIM VIPR1 VPS37B VWA2 WDFY2 WDR4 WDR7 WEE2 WFDC13 WFDC2 WNT2B WWC2 XPOT XRCC2 YIPF7 ZBTB47 ZC2HC1C ZC3H12A ZDHHC18 ZFHX2 ZFP14 ZFP2 ZFP91 ZKSCAN8 ZNF132 ZNF175 ZNF292 ZNF296 ZNF319 ZNF326 ZNF365 ZNF419 ZNF425 ZNF441 ZNF474 ZNF548 ZNF566 ZNF579 ZNF600 ZNF609 ZNF616 ZNF621 ZNF684 ZNF69 ZNF721 ZNF777 ZNF891 ZRSR2 ZSCAN23 ZSCAN30

Column: pnas.2422236122.sd01.xlsx-mo1_bulk-Unnamed_1
Genes (56): ADSS1 BICC1 BIRC3 BLNK BMP2 CASR CCL4 CCL4L1 CCL8 CCNB3 CCNY CD83 CEACAM19 CECR2 CXCL11 CXCL16 EFNA5 EGR4 GJB6 GPX7 IFI44L IFI6 IFIT1 ISG15 KANK2 KLRB1 LGI2 LRATD2 MOCS1 MX1 NME9 OAS3 OASL PGBD1 PLEK PODXL PON2 POU2F2 PRRG1 PTGDS RCVRN RHOBTB1 RPS6KL1 RSAD2 SCN1A SH2D3C SLC25A42 SLC2A6 SOD2 TASL TFR2 USP27X WDR90 WSB1 ZFP57 ZNF267

Column: pnas.2422236122.sd01.xlsx-mo1_bulk-Unnamed_9
Genes (658): ABCC3 ABCC5 ABHD6 ABI3 ACACA ACTRT3 ADA ADAM19 ADAR ADD1 ADGRB3 ADGRE1 ADGRE3 ADISSP ADSS2 AGO1 AIM2 ALDH1A1 ALDH3B1 ANGEL1 ANGPTL6 ANKRD22 AP1M1 AP2A1 APBA1 APH1B APOL6 AQP9 AREG ARHGAP1 ARHGAP18 ARID5A ARMCX6 ASGR2 ATF5 ATG9A ATP13A3 AXL B3GNT5 BATF3 BCL7B BIN1 BIRC3 BLNK BLVRA BLVRB BMP2 BST1 BST2 BTBD10 C1QB CAB39L CABP4 CACNA2D3 CACUL1 CALHM2 CAMK1D CAMK2D CAPG CARD9 CARS2 CASP2 CASP3 CASP8AP2 CASR CAVIN2 CBFA2T3 CBL CCDC137 CCL2 CCL20 CCL4 CCL7 CCL8 CCM2 CCNB1IP1 CCNB3 CCND2 CCNG2 CCNH CCR1 CCR5 CD163 CD300E CD300LB CD33 CD36 CD38 CD69 CD79B CD9 CD93 CDCA4 CDH13 CDK7 CDKN1B CEACAM19 CECR2 CELF1 CERK CES1 CHD1 CHML CHMP5 CIMAP1B CIRBP CITED2 CKAP4 CKB CKS2 CLEC10A CLEC4A CLEC4E CLEC5A CLEC6A CLGN CLU CMBL CMPK2 CMSS1 CMTM4 CMTM6 CNPPD1 COTL1 COXFA4L3 CREB5 CREM CS CSF1R CSK CSMD1 CSNK2A1 CTDSP2 CTSC CUL1 CUX1 CX3CR1 CXCL11 CXCL16 CYB561D1 CYFIP2 DDIAS DDIT3 DDX60 DDX60L DEDD2 DEGS1 DEK DHCR7 DHRSX DHX58 DLD DLX2 DNAAF5 DNAH17 DNAJB5 DNTTIP2 DPYD DROSHA DUSP4 DYNLT1 DYSF EAF1 EDEM2 EEF1A1 EEF1G EEF2 EIF2AK2 EIF3L EIF4B ELP1 EMB EPSTI1 ERGIC1 ETV3 ETV7 EZH1 F3 FAM110A FAM117B FAM168B FAM53B FAM76A FBXL2 FCGR1A FCGR3A FCGR3B FDX2 FLOT1 FLOT2 FMNL2 FOLR2 FOSL1 FOXK1 FRMD8 FSIP1 FXYD6 FYB1 GABARAPL1 GABPB1 GBP1 GBP5 GET4 GFM2 GGACT GIMAP4 GJB6 GLIPR1L1 GMPR GNA13 GNB5 GNG2 GPCPD1 GPI GPR137B GPR84 GPX7 GRAMD1A GUCY1B1 GZF1 H2BC21 HAPLN3 HAS1 HAVCR2 HBEGF HDAC1 HDAC2 HENMT1 HERC5 HEXA HEXB HIF1A HILPDA HK1 HP HPSE HS3ST1 HS3ST3B1 HSD3B7 HSPA5 HSPA8 HSPBAP1 ICAM3 ICAM4 ID1 IFI16 IFI27 IFI35 IFI44 IFI44L IFI6 IFIH1 IFIT1 IFIT2 IFIT3 IGF2BP3 IL10 IL27 INIP INKA2 INPP5D IPO5 IRF2BP2 IRF7 ISG15 ISG20 ITGA5 ITPKB IVD JADE2 JMJD1C JMJD6 KCTD12 KCTD21 KIAA0513 KIAA1958 KIF13A KIF22 KIFAP3 KLF10 KLF6 KLHDC2 KLHL29 LAP3 LAT2 LDLR LFNG LGALS2 LGALS3BP LGI2 LILRB2 LILRB5 LIMA1 LIMD2 LIN7A LIN9 LIPA LMNB1 LNX2 LRATD2 LTA4H LTB LY86 LYNX1 LYPD2 LYRM4 MACROH2A2 MADD MAP2K6 MAP3K7CL MAPK6 MAPKAPK3 MAST3 MAT2A MAT2B MCAT MCEMP1 MDFIC MED8 MERTK MGLL MILR1 MIS18BP1 MLC1 MMP19 MNDA MOAP1 MOCS1 MPP7 MRAS MRPS27 MRPS35 MRTFB MS4A6A MS4A7 MT1F MTA3 MTMR8 MTO1 MTSS1 MX1 MX2 MXD1 MYO1G MYO5C NAA15 NAAA NAB2 NAF1 NAIP NAP1L1 NBPF1 NCAPH2 NCF4 NCOA7 NDEL1 NELFE NEURL1 NEXN NFIL3 NFKBIZ NFXL1 NFYB NKX3-1 NMD3 NMI NOL9 NR4A3 NRIP1 NRP1 NT5C3A NT5DC2 NUDT6 NXT1 OAS1 OAS2 OAS3 OASL ORAI3 OSM OTOF P2RY10 PABPC1 PABPC3 PADI4 PAPSS2 PARG PARP14 PARP9 PDE4D PDGFRB PDIA5 PDK4 PDP1 PDPK1 PECAM1 PEDS1 PEX12 PEX5 PFKL PGBD2 PHACTR1 PHACTR2 PHF11 PHLDA2 PHLDB1 PHLPP2 PHTF2 PIAS2 PIH1D1 PIK3CD PIK3IP1 PIM2 PKD1 PLA2G7 PLAAT3 PLAGL2 PLAU PLBD1 PLSCR1 PLXNB2 PNP PNPT1 POMGNT2 POMK PON2 POU2F2 PPIF PPM1F PPP1R3B PPP1R3D PREPL PRKDC PRR5 PRR9 PSTPIP1 PSTPIP2 PTGDR2 PTGER2 PTGER4 PTGES3 PTP4A1 PTP4A3 PTPN7 PTPRE PXK QPCT QPRT RAB37 RAB7B RABAC1 RABGEF1 RANBP2 RAP1B RASA2 RASGEF1B RASSF1 RBM42 RBP7 RCBTB2 RCOR3 RCVRN RELT RGL1 RHOC RHOF RIN2 RIT1 RMND5A RNASE1 RNASE2 RNASE6 RNF144B RNF146 RNF152 RNF19A RNMT RO60 RPL3 RPL4 RPL5 RPS19 RPS6KA1 RSAD2 RSL24D1 RUNX1 RXRA S100A12 S100A8 S100A9 S100B S1PR3 S1PR4 SAMD9 SAMD9L SAT2 SCARB2 SCO2 SCRN1 SDC2 SDC4 SEC14L1 SELENOI SELENOK SELL SELPLG SEMA6B SERINC5 SERPINB6 SERPINB8 SERPING1 SERTAD1 SESN1 SESN3 SEZ6L SFI1 SH2D1B SHCBP1 SHFL SHTN1 SIDT2 SIGLEC1 SIGLEC10 SIGLEC9 SIRAL1 SLC16A6 SLC22A4 SLC25A37 SLC25A5 SLC25A6 SLC2A1 SLC2A6 SLC2A9 SLC37A2 SLC44A2 SLC5A3 SLC5A6 SMAP2 SMIM15 SMIM3 SNAI1 SP100 SP110 SPATS2L SPN SPRYD3 SRD5A3 SSB SSH2 SSNA1 ST8SIA4 STARD4 STAT1 STAT2 STX4 SVIL SYAP1 SYT17 SYTL1 TAF9B TAGAP TAMM41 TAP1 TARS1 TBC1D10C TBC1D16 TBC1D7 TCIRG1 TCN2 TECR TESC TET2 TFB1M TFEC TFR2 TGIF1 THBD THBS1 TIPE1 TLE3 TLR10 TMC6 TMED5 TMEM123 TMEM52B TMEM63C TMEM71 TMOD1 TNFAIP8 TNFRSF12A TNFRSF1B TNFSF10 TNFSF13B TNFSF14 TNFSF8 TPM4 TREM1 TRIB3 TRIM22 TRIM68 TRIP13 TRIQK TRMT5 TSC22D1 TSC22D3 TSLP TSPAN14 TSPAN3 TTC3 TUBB TUBB6 TUBG1 TXNIP UBAP1 UBE2F UBE2G1 UBE2L6 UBE3C UNC119 UPP1 USP15 USP18 USP3 VAV1 VCAN VEGFA VMO1 VRK2 VSTM1 WASF2 XAF1 YPEL2 ZBP1 ZBTB43 ZC2HC1A ZCCHC4 ZDHHC18 ZFAND5 ZFP36L2 ZFP57 ZFYVE21 ZIK1 ZNF16 ZNF217 ZNF221 ZNF227 ZNF256 ZNF280B ZNF319 ZNF331 ZNF345 ZNF410 ZNF519 ZNF696 ZNF70 ZNF93 ZSCAN16 ZZEF1
